Source: Rummagene, which extracts columns of genes from supplementary tables. Genes are given as human symbols even where the study used another organism, and not in the table's order.

Genes (48): ACTG2, ADGRF5, ANKRD37, AQP1, BANF1, BEX1, CCL21, CLIC3, DIRAS1, ESX1, GDF15, GJA1, HAPLN1, IL20RB, ITGBL1, KRT14, KRT7, KRT83, KRTAP4-12, LAMC2, LPXN, MFAP5, MT1G, NDN, NDUFB3, NMRAL1, OR1D2, OR1E1, PKNOX2, PLK2, POSTN, RPS19, SAA4, SH3PXD2A, SLC32A1, SLITRK4, SNX25, SPATA18, SPP1, TCIM, TIGD3, TINAGL1, TIPE3, TNFRSF10C, TSPAN13, TUBA1B, VPREB3, XG
Column: pone.0043456.s004.xlsx-Sheet1-Supplemental_Table_1_Genes_induced_by_5-aza-dC_and_overexpressed_in_pancreatic_CAFs_relative_to_control_fibroblasts
Caption: least one fibroblast cell line by 5-aza-dC treatment. This criterion identified 49 candidate genes (**Table S1**)  Genes induced by 5-aza-dC and overexpressed in pancreatic CAFs relative to control fibroblasts.(XLSX)  Click here for additional data file

Genes (41): ACTC1, ANKRD1, ANXA3, AQP1, ASB5, DAZL, GTSF1, H1-6, H2AB1, HAPLN1, IFI27, IL18, IL20RB, KRT14, KRT17, KRT81, KRTAP13-4, LAPTM5, LCE2D, LYPD1, MAEL, MAGEA4, MAGEB2, MT1G, MT1H, MYH3, MYL7, NXPH2, OBP2B, PRY, SFN, SPANXB1, SUSD2, TKTL1, TMEM92, TRIM55, TRIML2, TUBA4A, TYROBP, UPK1B, VAMP8
Column: pone.0043456.pdf-0-Unnamed_0

Paper: PMC3439436
